Paper: PMC11065006
Source: Rummagene, which extracts columns of genes from supplementary tables. Genes are given as human symbols even where the study used another organism, and not in the table's order.

Column: media-2.xlsx-Table_3-Unnamed_15
Genes (83): ABCC1, ALOX15, ARHGEF3, AXIN1, BRAP, CADPS, CALN1, CARMIL1, CDH10, CDK6, CLC, CNOT4, CREB5, CRTC3, CTSZ, CTTNBP2, DAP, DNAJC5, DNM3, EFNA5, EIF4G3, ELP1, EPX, FGF12, FLT3, GDPD1, GRM3, GSE1, GTF3C1, H2BC4, HBM, HLCS, IL17RD, IL33, IQGAP2, JMJD1C, KANK1, KCNIP4, KCNQ3, LARP4B, LPAR1, LPO, LRRC8D, MAPK8IP3, MPO, MPP7, MRPS17, NLRP12, NRXN3, NT5C3A, OR51B5, P2RY2, PACRG, PHF24, PKD1L1, PKP2, PLAUR, PRG3, PRICKLE4, RAI14, RNF39, RNPEPL1, SAMSN1, SDK1, SGCZ, SH2B3, SIRT3, SMAD3, SPTA1, STK32B, TAOK1, TEC, THEM6, TMEM121B, TPD52L1, TRIM58, TTC22, TUBB1, USP10, VAV1, WDR24, ZNF423, ZNF831

Column: media-2.xlsx-Table_5-Unnamed_8
Genes (84): ABCC1, ACKR2, ADH7, AFG3L2, ALDH2, ALDH8A1, ANK1, ARHGEF3, ARK2N, ASTN2, ATP5F1A, ATP5F1E, ATXN2, BRAP, C6orf15, CARMIL1, CCL26, CDK6, CELF2, CFAP251, CREB5, CRTC3, CSF3, CSMD1, CTSZ, DNM3, FAM53B, FLT3, FMN1, GSDMB, H1-6, H3C3, H4C3, HBS1L, HECTD4, HK1, IKZF3, IL33R, IQGAP1, JMJD1C, KIRREL3, LARP4B, LDB2, LST1, LYST, MDGA2, ME3, MED24, MICB, MYO16, NELFCD, NFKB1, NFKBIL1, NLRP12, NRBF2, NT5C3A, PADI4, PHETA1, PLAUR, PSMB9, PSMD3, REEP3, RNF185, RPH3A, SCGN, SLC17A1, SLC17A2, SLC17A3, SPTA1, STARD13, SYMPK, TAP2, TENM2, THRB, TMEM116, TRIM38, TRIM58, TTLL4, TUBB1, UTP4, VPS4A, ZNF398, ZNF831, ZPBP2
